Source: Rummagene, which extracts columns of genes from supplementary tables. Genes are given as human symbols even where the study used another organism, and not in the table's order.

Genes (12): HMGCL PDIA3 TAPBP NFYA DYNC1LI1 PSME1 DYNC2LI1 HSD17B4 VPS36 IDH2 CREB3L4 CREB3
Column: v1.xml-Table_3-Gene

Genes (25): RAB8A CLTA DAAM2 SNF8 SLC40A1 RFXANK CBL WNT8B HSPA1B STEAP2 ADCY4 RIGI DHRS4 DCTN4 RAC1 TBK1 ARRB2 DYNC1I1 EIF2S1 NUDT12 NOTUM PSME4 SH3GLB1 PSEN1 GNPAT
Column: 12888_2026_8571_MOESM1_ESM.docx-12-Gene

Genes (20): PIK3R3 PPP2CB SLC26A9 HRAS NFYB PLCB3 CLDN15 ARPC1A CFTR HSPA4 CLDN3 CYBRD1 HMGCL DCTN6 RAB11FIP5 CLDN4 PDIA3 EPS15 WNT3 VPS37A
Column: 12888_2026_8571_MOESM1_ESM.docx-13-Gene

Genes (19): ARPC1A DCTN6 NFYA EPS15 VPS37A PDIA3 TAP2 CTSS PEX5L DNM1 VPS29 NFYB HSPA4 SNX4 PSME1 IFI30 HRAS RAB11FIP5 HMGCL
Column: 12888_2026_8571_MOESM1_ESM.docx-14-Gene

Genes (19): ADCY3 ATP2B2 DCTN6 PLCB3 SLC31A1 PSMB7 AMY2B ADCY4 GNAQ SLC26A9 RAB8A AVP CFTR SLC9A3 SLC46A1 KCNMA1 STEAP2 TRPM6 RAC1
Column: 12888_2026_8571_MOESM1_ESM.docx-15-Gene

Paper: PMC13786756
